Paper: PMC7972225
Gene lists read by software from the paper's tables and supplementary files (Rummagene). Names were converted to human gene symbols, whatever the organism studied; row order is not kept.

Column: 40104_2021_557_MOESM1_ESM.docx-0-Gene
Caption: stomach: ATP4A, ATPase H+/K+ transporting subunit alpha; GAST, gastrin; GHRL, ghrelin and obestatin prepropeptide; GNAT**1**  Additional file 1: Supplemental Table 1. Primers information and real-time quantitative PCR conditions used in the trial. Supplemental Table 2. Characteristics of antibodies used for immunostaining
Genes (12): TAS1R1, GHRL, GNAT1, TNF, SSTR2, TAS1R3, GAST, PCSK1, CXCL8, ATP4A, MBOAT4, RPL4
